Paper: PMC9581534 (part 2 of 2)
Gene lists read by software from the paper's tables and supplementary files (Rummagene). Names were converted to human gene symbols, whatever the organism studied; row order is not kept.

Column: elife-82669-supp6.xlsx-Global3-T_Gene
Caption: Encyclopedia of Genes and Genomes (Ogata et al., 1999; Figure 2A–D, Supplementary file 5, **Supplementary file 6**)  Heatmap for siCD81 and siCD44 global proteomics in clusters
Genes (1642): KIN CHAMP1 GPAT3 TJP2 BRIX1 AFF1 MYO1F CTDP1 CARMIL1 TNRC6B MPZL1 ASPHD1 U2AF2 H4C1 RRP12 BAG5 WDR19 ZFAND2B CHERP MT-ATP6 WDR55 NFE2L3 HACE1 DDX17 DCAF1 FUBP3 ADISSP CLPP FOSB DTWD1 CDKN1C LSG1 SAMD1 MORC2 TAF12 KRR1 ZNF292 GPATCH3 MBD2 FADS2 KHK RTCB PIP4K2C PDS5A UTP20 SNRNP27 NUP43 SF3A3 SP2 RFX7 CENPF SRP14 KAT2A USP20 DIDO1 ZNF740 TACC1 MYBBP1A MACROD1 ACTR3 MSL1 RAB38 PEAR1 NIN SLC2A6 ATXN7L3B EDRF1 PHF12 SCD HDHD5 GPT2 DUSP22 TMX3 IRF1 UBP1 PDLIM3 CAVIN3 ZFP37 NOM1 ACTR2 TIMM44 MED24 GNL2 IP6K2 CHP1 ARFIP1 CDIPT CSNK2A2 ORC6 CLCN7 PSTPIP2 TOR4A RELCH NFATC2IP TRMT1 FAM120B NCBP2 SMC5 CYTH4 ABRACL SLC27A1 C9orf85 NIPBL ARL6IP4 BCL7B PLIN2 RPA3 MSN SETD1B LRRK1 STK32C ISOC2 TAF4 EBP HDHD3 ILF3 KMT2D NOB1 YLPM1 LARP7 TSR2 GTF2H1 NPAT NDUFAF1 EXO1 SLC25A19 NDUFAF2 ZFP91 NAT10 INTS14 NAMPT C5orf24 CENPE PTTG1 MED28 ZEB1 COQ5 TEX264 PRKCD FITM2 SH3RF3 RNF17 CEPT1 METTL15 CHEK2 ZNF768 CBX6 RBMX2 GRB7 ZNF668 USF1 LRR1 SLAIN2 COP1 SACK1G TCOF1 NOL8 PITPNM1 PRR11 TAB1 INTS3 FAR1 FHIP2B TXN ALG14 PGS1 TSPYL5 PPM1G ASCC2 TRAIP PRC1 TPM4 RUSF1 PARG COA7 WDR89 HIBADH FKBP14 TXLNA APTX PWWP2A RRP15 TLR2 NACC1 SPIN2A PPTC7 CMTR1 PFN2 UBE2S MKI67 DLST KIF2C PSMD5 DDX5 FAM219A COQ9 RTF1 ZNF444 ASF1A MATCAP2 MOCS1 MNAT1 SMG6 RBM24 MDH2 EIF3H IQGAP2 CLN5 PRPF6 P4HTM ARHGEF18 KLHL7 SNRNP48 CYCS HNRNPR E2F5 RBPJ SVIP SAP30 MED13 LNPEP LSM14B CASKIN2 PHF14 UVSSA GMNN PIK3R1 GORASP1 TMOD3 SPATS2 PPFIBP1 COQ8A PLEKHO2 MYO1C NUP155 CAVIN1 CTC1 GMEB2 VIRMA GLMN CDC5L PRDX4 KLF16 UBE4A MPHOSPH10 ICMT CEBPZ CMYA5 POU2F1 EHD3 TSC1 ATG5 RBM22 CCDC102A CDCA8 FAN1 SPDEF GRIPAP1 RRP36 FKBP5 NAV2 COL8A1 SMPDL3A TMCC3 BOP1 DDX56 STT3A MAFK FBXO22 ENOSF1 TMT1B CCDC82 FAM120A CDYL2 INTS1 EIF2AK2 WDR83 FAM111A CBL ACAP2 PPP2R3A DHODH MED17 HDAC9 RETSAT DDX59 CDC40 PPP6R2 FDXR TMED8 ATG13 RPL10A CIAO3 UTP25 CLCC1 ZFYVE16 OSBPL5 GUSB SERPINA1 SAFB2 SH3BP2 EMG1 NARS2 ACOT7 CORO1A HOMER3 RIOK1 GDPD1 UBE2D2 ZDHHC5 CDCA2 KRT84 FIG4 DDX47 SBF2 STAP2 SRSF7 DCAF13 RPA2 KCMF1 DNAJB6 LOC102724594 MED25 ZNF280D PDSS1 THG1L TTF1 STN1 ZC3H8 H2AX BCORL1 LUC7L2 BCLAF1 PLBD2 TSR1 NSUN3 ATP2C1 ATAD2 EBNA1BP2 SERGEF KANSL3 AGK SGCB TBL1XR1 DOK1 CWF19L2 STK26 RTF2 CNOT12 YRDC MFSD1 GADD45GIP1 SMAP2 ZFP64 FOXO3 AKAP12 THOC7 ZMAT2 SRP9 NCOR2 RBM12B PIGO FAM91A1 KHDRBS3 MCRS1 SRGAP1 PTRH1 KIF18B ZFAND3 MAD2L1 UTP6 TUBE1 MRPS6 AK1 ZNF121 CLSPN BRD1 GIT2 MAOA RAP2B UTP11 MSI2 PAK1 CCDC71 NMNAT1 RANGAP1 LRP1 MED7 CDCA4 SOX9 FEM1C MTFR1 PMVK AK2 NT5C3A FAM117B RAE1 MAVS CTCF PARP2 PKP3 YBX3 ADPGK MIEF1 BACH1 RPP25 DHCR24 ANO8 SNX24 HNRNPA2B1 HDAC2 PURB MIX23 TAGLN MRPS27 TRADD MCAT PICK1 USP39 MT1E ABCC10 ISG20 MIER1 NOP56 UTP18 VRK1 PLRG1 SSRP1 API5 RBSN TRAPPC10 NVL SF3B5 LIPH FAM193B SPEN SKA1 PEMT TRMT6 PAXIP1 TWF2 PAPOLG MRPS9 RASA2 MT1F LIMK1 CROT TMEM201 FBXL20 LYSMD2 PTBP3 PASK DFFA CENPC TRMT61A PTPN2 MED23 MYO19 HNRNPA1 LYRM1 L3MBTL2 SIMC1 OTULINL DHX33 ZNF644 UTP14A HRAS HERC5 STEEP1 ZNF827 EPB41 PAN3 HMGA1 KMT2A KLHDC10 ST8SIA4 THYN1 CYP27A1 ZNF280C MAP3K3 FARP1 EGLN1 STAG1 RBMS1 ZFC3H1 ERICH1 WDR74 ZNF618 SIRT7 CD99 SNIP1 TCEAL4 MED19 CEP128 CCDC88C LPIN1 TOP2B ATP5PO PEX13 VPS36 CCNB2 DNASE2 AP1AR EIF3F CDKN2D ADK AGPAT4 PSMC3IP BACC1 CABLES1 MRPL43 DENND3 APBA2 NSMCE2 JARID2 DDX1 STRADA LIMS2 UBE2I TTK TXNL4B RNF168 SLX1A ASAH1 UBTF SRPK1 M6PR POLDIP3 KCTD9 GTF3C6 HCLS1 PIMREG GHDC RAB3A SCD5 CDCA5 NDE1 RAB3D CAP1 SPOP TCF20 RNF7 DAZAP1 MRFAP1 FRA10AC1 SLC25A25 TTC28 ARAP1 PNKP C8orf33 DHX37 AKR7A2 ITFG2 DDX31 PYCR2 DENND2B LRRC20 RPS6KA5 ARAP3 PPIL4 NARF COQ8B UBE2D4 MSRB3 VARS1 ING4 NSMCE4A XYLB CAMKK1 CNOT10 SYF2 CRTC2 HDGFL3 L2HGDH USP33 CNEP1R1 MRPL24 BUD31 COX19 MAPK3 HEXA MBOAT2 ELP3 RCSD1 SGO1 CIRSR QTRT2 PSIP1 TRIM56 G0S2 ST3GAL1 MEPCE WRAP73 RRP9 CCP110 CNOT9 ERRFI1 SLC33A1 NAV1 PPP1R2 WDR37 BCL9L NUDT9 NCKAP1 KDM4B ABTB2 METAP1 TRIM68 TTC38 ALMS1 GALT LHPP CORO7 CHTOP COLGALT2 ATP5PD RAD21 BCS1L GPHRA NAA50 ZCCHC9 UBL7 LPXN LRBA COQ6 NHP2 SMG5 YJU2B NHSL1 SSX2IP NOC4L THOC3 MICALL1 DMD SRPRB CDK13 GSDMD MCU SH2B1 VPS52 DDX51 SPTBN2 SF3B1 WAC ZCCHC17 PFKFB3 DOCK4 THOC6 PNPLA4 CLIC1 FAS NAB2 INTS13 RGMB RPL7L1 POLR3E NSL1 SH3BGRL3 NPC2 SCML2 STAU2 NUDCD3 MZT1 ELL HAUS5 CCDC8 CDPF1 SNAPC1 EPHX4 BBX DR1 PES1 MTG2 TBC1D9B ZNF518B CBX8 GAR1 ENO2 FARSB TLK2 HEXB SLC35A2 ARHGAP22 PDE2A ZMYND8 SLFN5 CCDC85B RGS10 ACAA1 MED16 PER2 ILKAP CKAP2L NMT1 NUMB FBXO5 MAFG IBA57 ZC3H10 FAM111B IER5 CPSF7 THOC1 UGGT2 MRPS26 MRPL34 UBE2G2 STXBP5 MIDEAS RPF1 HMGXB4 KDM3A NDUFAB1 ELMO1 LLPH ARID1A PTK7 ZNF830 TFDP1 PRDM15 ERP44 NCBP3 ADCY6 SMC6 KLF13 IDH3B SIPA1L3 TDRKH DNAJC30 WDR75 EIF3M TRPM4 CWF19L1 FHIP1B NDUFA9 EEF1AKMT1 EPM2A LCMT1 CDK12 SLC9A7 HACD3 DCAF5 FRG1 CNTNAP1 BARD1 SUN1 FOXJ3 NUDC HMG20B POLR2B ANAPC2 ZNF800 ZNHIT6 ESF1 ATP5F1E IP6K1 DDX21 SARS2 ZHX3 TBC1D10B PPP2R3C CTSB ECT2 POLE4 PEX14 CEP170 C9orf78 CCDC77 SIX4 WDR26 PLAUR NOP58 RANBP3 PHAX RBM19 ERAP2 CTNNAL1 KIF22 NOP14 POLR2K HIF1A TLK1 RSRC2 CMC2 KMT5A MESD SUFU VAT1 KATNB1 TMEM41B MCMBP GTPBP4 HIP1 DDX52 HOOK2 COQ3 WDCP CINP PCBP4 PLEKHM1 KCTD18 AFAP1 CELF2 TK2 UBIAD1 PBX2 CNOT6 SFT2D2 PSAT1 PUM3 DUT CNTROB UBL4A CDC123 USP1 RBFOX2 DUSP11 MKNK1 ERGIC1 WDR47 POLR3F MTRFR CRELD1 MICU1 YEATS2 NFYB SIN3A PDIA5 ZNF664 RPN2 OSBPL1A SDHAF3 PHF20 DCLRE1C MSL2 ZHX2 SYTL4 APBA3 DDX10 TRAPPC9 SPINDOC NIPSNAP2 CYP51A1 AKAP9 SUCLG2 ETV3 ZBTB11 CCDC22 ATF6 RNF145 FOXP1 LAMB3 ARHGAP39 ARHGEF1 RABEP2 NDUFS4 COX4I1 PSMB1 PTDSS1 ENDOV LARP1B FAM76A EME2 YWHAB NANS PIGQ PIKFYVE NELFCD ZNF236 ZNF496 ERAL1 CCAR2 SQOR SLC75A1 NR1H2 MSRA GTPBP10 NAGPA PIGG SLC25A52 BAG2 TMEM39B MAN2C1 GTF3A SLC25A36 COX5B LENG1 CEP120 AGO2 GPAT4 CEP152 ARV1 RPS6KA4 CEBPZOS CDK2 ZBTB38 RNF138 KDM1A UPF1 NUFIP1 VASP COG3 MAT2A CASP10 CDAN1 RPS19BP1 HKDC1 SET PDCD11 MED4 ZNF579 ZKSCAN1 SS18L1 C19orf25 POLE3 RNF139 DGKQ HEATR5B NELFB REXO4 RRBP1 RFX1 RXRB RRP7A CCDC137 CCDC86 FDFT1 QKI NLE1 AURKAIP1 EML2 TTC27 MIMS2 KAT6A MED6 FRAT2 NSA2 PSMF1 AIF1L ITPRIP GRAMD4 EFHD2 EIF2B1 MAPK1 VEZF1 POLR1F ESYT1 UBAP1 RASA1 NAGA TP53 POLG IMP3 NNT PLPBP BOD1L1 CCDC47 MPDU1 SIPA1 STAG2 MTBP POP5 NUDT18 INTS6 CPEB4 USP25 ARNT MACO1 GNL3L THAP12 CAMKK2 TMEM141 HEATR1 POLR3A CLIC6 RAP1GDS1 UCK1 INPP5K THOC5 CLK1 GATAD1 INPP5F EIF2AK4 SRA1 ANKRD44 MSL3 LEMD2 PLAGL1 STRBP NDEL1 ERG28 WDR70 UBR5 MFF ACADVL ETS1 ZBTB7A RBBP4 PRPF19 GCC1 ASXL2 COL6A3 BRD4 CBX1 DGKA AGPAT2 DDX27 CST4 SCAI TRIM3 NBAS SERAC1 KLHL42 PMM1 FAF1 ZNF22 CCNY BTBD9 MT1X UFC1 RAPGEF1 CYB5R1 FBXO46 NGDN GCLC SRSF2 GET1 CAMLG MT2A SDR16C5 C1orf35 BPNT1 OBI1 RNF2 CDC45 FBXL6 VCP TTC17 DIMT1 SINHCAF RAD54B PACS2 GTF2E1 NOP16 HAUS3 ZNF260 RING1 DHX38 LRIF1 VGLL4 POLR3K CUL5 SRD5A1 KMT2E NOL12 IGHMBP2 PDE1C DOCK2 GON7 FOXP4 AGO3 STAT5A GSTZ1 DYNC1H1 H2AZ1 CSNK1D SPRYD7 ALDH1A3 HDAC4 NME2 TRIM8 SIX1 NCAPG2 SMARCD2 WDR11 RBMS3 SHKBP1 NDUFAF7 CD44 STK33 ZBTB43 ZNHIT3 TSEN54 ZNF143 BEND3 PPP3CA MAP3K6 LNPK JUN PPARD HMGCR RTKN CHCHD2 ATP5MF EI24 SFPQ FBXO38 YTHDF3 TFAP2C NRDE2 SURF2 PPP1R18 CHD1 DERL1 EYA3 CDC42EP4 MAP3K7 CLUH HELLS ITGB2 NDUFAF5 TMEM131 WDR46 RWDD4 MNS1 DNA2 PPP1R3F PHRF1 MBD1 FAM241A BRPF3 NME6 ARF4 TLNRD1 BZW2 ZBBX PISD ZC3H12C MEMO1 TMEM65 ZNF605 RRP1 DHRS7 NOA1 HNRNPH2 CARD8 FBXO11 ZNF609 CDC42EP2 ELF1 DDX54 DNMBP BTF3L4 UBXN7 TEDC2 SKA2 BTG1 SAP30BP RBM15B TMEM63A PRDM2 ASCC3 PPAN RGS11 KLHL8 LRCH1 PPIL2 C1orf21 EZH2 DDX49 POU2F2 CAMK1 KGD4 FAM221A TBCEL SEC24B XAB2 CEP89 EMC9 RCC1L ZBTB7B ELAC2 TMUB1 PPP1R12B TIMM10B TMEM161B DRG1 GPSM3 URB2 COA1 MSH3 SKA3 MED10 BCAR3 ZC3H15 CACHD1 UBXN8 SLC4A1AP S100A13 AGPAT5 MTF2 WDR76 SP100 MIPEP CLINT1 STAT5B PPP1R11 DAPK1 CDK5RAP1 LUC7L3 TMPO LENG8 IMP4 ZNF622 RPL3L ST7 CUEDC2 RREB1 NAA40 SRPRA TMED1 ZC3H13 MYG1 NOL7 MAD2L1BP PTPN11 PTGR3 TBP ZKSCAN8 PLGRKT DOCK1 SETDB2 SPIN1 PACC1 LIN52 EPB42 IKBKB POLR3B SCNM1 RBM12 ARB2A ATP6V0A1 RBM10 REV1 MAX SULT1A3 CHKA AHSA1 FBXO33 HOXD4 SLC27A4 DCUN1D3 ADAM15 AATF FOXO1 RC3H1 PAK1IP1 MRPS7 ELK3 MISP3 H2BC11 HEATR6 THEM6 MICAL3 KCTD5 TMEM163 JUND HMGN5 CORO2B CEMIP2 CMPK1 PCNT SUGP2 POLK DENND11 MELK AP1S2 CYB5B ZBED4 RPF2 NIF3L1 GAB2 TRIP10 CFAP298 NDUFB9 TEDC1 RBM17 TUBB6 PPP1R10 CTNNBL1 PLXNB1 SURF6 DAXX MED1 ACTR1B NFAT5 EIF4H KIF7 ASPM TMEM109 UGGT1 WRNIP1 PRPF4 MRPS16 BRF1 INIP XTBD1 FHIT RAI14 PWP2 PHF20L1 RRM2 EFNB2 SLC38A7 TNRC6C RHBDD1 ARHGAP27 TFAP4 SORD PSMC5 PLEKHN1 RRS1 ESPL1 MPHOSPH6 ATF2 SCAF11 AFG2B TMEM39A URM1 GLRX ZBTB20 NPM3 NFS1 MARF1 ASB6 ABLIM2 ERCC2 TBC1D22A ZCCHC4 SDAD1 CKAP2 CWC27 SAMD4B RASSF8 RLF MTRR APBB1IP SNRPD1 TSPAN6 NSD3 APOL1 BYSL TSPYL1 EPB41L2 USP3 RPS28 KLHL15 TOMM22 ZNF346 PRXL2B BRD3 SLC25A17 TAGLN2 C18orf21 GIPC1 MRPS17 RBM28 CAMKMT STIL PHF6 CRLF3 PWP1 MLLT6 SMG1 BBS7 HMOX2 COMMD9 TRIM36 KLF4 NUSAP1 CTU1 JPH1 ESYT2 SHC3 SBNO2 SACS PDZD8 MMGT1 CCNK COX11 COX20 SUGP1 MYCBP2 ZNF574 HSD17B11 SDHD CTDSPL2 PREP AKAP1 MFAP1 ARHGAP19 PTBP2 AARS2 MX2 MED14 BAG6 KIF20B CSPP1 ARHGAP11A VIM TOM1L1 MYEF2 PIGU SASS6 NCEH1 SP140L RBM6 PLCB3 SLF2 JADE2 KIFC1 RSBN1 ESRP2 COX6A1 BMS1 PKN1 MTX3 RALY GALNT14 ASL WRN LMTK2 DGKZ SLC2A3 PRPF31 CDK16 ARSB ALKBH4 HAUS6 NCDN PDE4DIP SCPEP1 SRF TRIML2 KDM5A TSR3 SCOC LCP1 OTUD7B KANSL2 RASSF3 NCAPD3 ACADS NELFE PANK2 MAP3K4 KDM8 RAD51AP1 NLRP10 ABI1 MDN1 PHC2 FAM168A PRICKLE2 YIPF3 CELF1 COX6B1 CARD6 DRAP1 ZPR1 AIMP1 CHTF8 CROCC AMN1 PDCD2L MRPS23 KIAA1191 MRPL11 BRCA1 CENPU FTSJ3 GTF2F2 NOC2L GTF2H5 NIPA1 SCAMP4 GBA2 RBBP5 FBXW8 MATR3 MRPS33 CDC42EP1 APEX2 FAM32A IMPA1 LMNB2 NCOA6 MECP2 PIAS4 BRD2 YTHDF1 CEP85 EOGT CERT1 RAI1 MON1A UTP23 PRKCSH ATP5F1C SYNE2 PRDX1 TDP2 RPUSD2 PNPT1 AGL E2F4 SQLE MAN2B1 IDUA UFL1 SCLY DARS2 CDK7 EWSR1 E2F3 FEZ2 ZBTB33 MEF2A BIRC2 NOL10 ZBTB12 NIFK RPS6KB2 BTAF1 MARK1 ZNF24 QTRT1 GLI3 SNW1 SWSAP1 ATF6B PNO1 USP36 TAGLN3 FNBP1L FBXW7 SLC30A9 MACIR ZNF410 TSLIG3C NCLN SERF1A NOSIP TCEA1 CBX2 CHCHD4 HELZ DOCK6 ELOVL1 LDAH TAP2 PM20D2 MIS18BP1 PNP IL27RA AHCTF1 OSBPL6 LYPLAL1 IMPA2 PRKCA CEP57 SPAG7 ING5 SRSF4 KIFC3 EED SASH1 SEMA4C BAP1 PPP1R26 ZNHIT1 RCC1 TMEM231 CHD3 MPHOSPH9 SPATS2L MLX TEP1 CCZ1B GPRIN1 PHF2 DCTN6 PHIP SETD7 FTSJ1 CRACD WDR25 HAUS2 DBN1 ARRB1 TIA1 TRMT2A ZNF335 ACTC1 BNIP1 INTS15 MRPL39 EXD2 DHX36 RPRD1A CRNKL1 KHSRP RSBN1L IRF2 DHX35 LDAF1 RPS6KC1 FBXO21 RBM14 HEXIM1 HSPBAP1 ATAD1 SNRNP200 OTULIN ASXL1 NUCLEOLIN G3BP1 CDK8 CNIH4 SMTN DDX46 TPX2 DCTPP1 RBM45 ZC4H2 GAS2L3 RHOT1 MED26 FMNL1 NUDT21 MAP2K5 ZFHX3 TTC13 GTF2B MRM2 FMO3 MED21 CEP164 PRDM10 PCNP MCM3AP ZBTB44

Column: elife-82669-supp6.xlsx-Global4-T_Gene
Caption: Encyclopedia of Genes and Genomes (Ogata et al., 1999; Figure 2A–D, Supplementary file 5, **Supplementary file 6**)  Heatmap for siCD81 and siCD44 global proteomics in clusters
Genes (821): RB1CC1 TOR1AIP2 SENP6 METTL5 PSMD1 DNAJB5 NUDT4 FZD2 RNF24 B3GALNT1 GEMIN2 SH2D4A L1CAM APPL1 KIAA2013 GLE1 SCRN1 TTF2 GMPPB CCT6A SLC60A2 APMAP PSMB8 SDC2 CCN2 HRH1 DNM2 SEMA3C TFPI LZIC SEMA3A ATP2B1 FAT1 CC2D1B GNA15 MGAT5 STEAP3 PSMB5 PIK3R2 SLC17A5 MFAP3 LYN GABARAP NUDCD1 CDK10 ITM2B RPS27 PCDHGB2 RLIG1 ROMO1 DNAJC3 SRPX CCNDBP1 GOLGA4 PAM SYAP1 PRPS1 SPC24 EFR3A UBQLN1 ARSJ EPRS1 SDHAF4 HSPA9 PGAM4 THUMPD3 BAG3 PLEKHB2 DDX41 LYSMD3 JAK1 TASOR C19orf53 GLG1 SHB BCAP31 MID1 ZNRF3 FZD8 GPR107 INSIG2 ZFTRAF1 NUDT4B IGFBP3 MUSK SPINT2 GSTK1 MFSD6 MAF1 TRAPPC2L DNAJA1 IL10RB MYADM FAF2 AXL MTNAP1 NEMF EREG LNX2 TSPAN3 ACTR1A NUP58 MMP14 FNTA NME7 RAB7A LRIG1 HGFAC ELP5 BACE2 EPHA2 SPTLC1 HGS CCN3 TOMM7 MKLN1 TSLIG3A ACSL1 ADRM1 GRSF1 EIF5A2 KLHL11 CKAP5 SELENOP TTC7A MTMR2 SEC62 SORL1 GCLM NT5C3B DPH5 RPL37 ECSIT EPB41L4B FYN MOB4 CUL4A NCOA4 PPDPF ATP11A CD9 AKNA SMAD2 PRCP GDI2 ZNF316 RACGAP1 AASDHPPT CSDE1 SMN1 HBS1L ELAVL1 EIF4EBP1 CCNH NDFIP1 FSCN1 SREBF2 POLD3 BPNT2 SPRED1 RNF130 NIBAN2 GTF2H2 TTYH3 CFDP1 SELENOH NFX1 CAPNS1 ADAM10 AAR2 CARS1 PARP12 PFDN1 MTDH AHCYL2 IL1RAP BRI3 DNAH3 SNX3 KIF23 AZI2 LAPTM5 ZNF277 SUSD6 HGH1 TMCO1 U2SURP EXOSC1 PUM2 TFRC ANAPC16 ALB SNX17 B4GALT4 NRG1 NUBP2 SCUBE3 UGCG ADGRF5 RNMT KCNQ5 AP1G2 NOTCH1 FKBP1A PSMA5 CREB3L2 WDFY3 TTL HDDC2 ABHD17B SLC71A1 ADH5 WHAMM TRMO SF1 RAP2C CEP135 PRKAR1A CAB39 PDK1 SLC7A6OS TRIM16 HS2ST1 CSTB P3H1 MAFF CNOT1 TSC22D2 CHST11 CRIM1 SMG7 PTPRF TMEM87B SAMM50 TAX1BP1 MTMR10 ZFYVE21 SEMA4D ARRDC3 ABCF2 SLC7A2 EZR CRAT MED30 SELENOO LRP12 CDK4 TGFB2 UBXN4 MAP7D3 ANGEL2 LTBP1 EXT1 GNB4 TMEM63B WWC3 FCF1 PRIM2 OCRL SLC35A1 ETNK2 SNAP29 HNRNPU ATP5PF MAGOH BLM KLHL36 APOC3 GINM1 SEC11C VDAC1 TMEM127 CADPS2 PROZ SRSF9 NUDT5 THSD4 ATRIP MIB1 MUC1 SNRPA STX6 PPP2R5E BASP1 APOB MLLT1 RPL30 HBE1 CCPG1 RNF141 ANTXR2 SLC35F3 CMIP C5orf15 SZRD1 RIOX2 CRBN IFT52 TAF15 GTF2A2 XRCC3 VPS29 CDC42SE1 WBP11 ATP6V1A ATP6V1B2 CFL1 ATP6AP1 USP14 PRPF3 LRRC59 INS-IGF2 CFL2 EPHB3 KPNA4 ALG13 RPL29 PAFAH1B1 PGD MRPL2 PKIG LAMA5 LDLR EIF4B MARS1 FAM114A1 AHCYL1 B3GALT6 MON2 RELL1 TRAPPC6B RAB3GAP1 HPX CALCOCO1 SAR1B PQBP1 CLIC4 IGSF3 EIF2A CASP6 RAB6A MON1B CIRBP CD320 ISG20L2 ZNF580 CALCOCO2 TTC21B PHACTR4 NOG CRISPLD2 A2M GTF2I NBR1 OSBPL11 ALKBH3 PTGER4 CCDC92 COPE GSDME ATP6V1C1 APLP2 SGMS2 UBE2Q1 GALNT7 TSPAN5 TGFA MTA2 ENDOG VPS9D1 CCDC25 LRPAP1 RPL19 ANTXR1 AURKB GOLGA7 LDLRAD3 VLDLR GABARAPL2 SLC41A3 DNAJC21 ZNHIT2 LAYN FZD6 HBA1 RHOC TKT STOM JAG1 PDCD6IP SLC16A7 FIGN HK1 UBE3A RPAP3 USP32 ZNF646 SLIT2 HERC3 SOAT1 CCDC9 C17orf75 PLCG1 MRPS25 FUS TRAPPC2 RAF1 IL13RA1 RPL27A OGFR NRAS CACYBP CHMP5 GLS WNK3 RAB10 OGA CD82 LHFPL2 DBI RNF144B MRPL15 RAB18 CCDC97 GSK3A TAOK1 P4HA1 CHIC2 PPP3CB LRP10 BDH2 PFKM SRP19 NDRG3 ABCB9 UBE2R2 VPS53 ANO6 PPP6C PPP6R3 RPL14 TWF1 DDX19A SPPL2A UQCRH PABPC1 WDR83OS NRROS PSAP PVR TGFBR2 SECISBP2L OPA1 PRADC1 PET100 AMIGO2 NUBP1 LMLN FN1 ADAM9 SMAP1 SRGN HBD CIBAR1 MSH2 SNX1 IQSEC1 HMGN4 SPRY2 UQCRB RBM25 TIMM23B LIF PTTG1IP ADPRS ITGB1 CLSTN1 SNRPD2 RAB23 MRPL40 ADSS2 PITPNB COA6 B3GNT5 TRIM25 BAMBI SMG9 SRSF1 SLC6A6 CBR1 NUP88 SPAG5 XAGE1A RAPH1 TNFRSF10A PFDN2 MVP PSMD12 KPNA6 OSBP ALCAM SPECC1L NRSN2 DYNLL1 NUMBL YWHAQ JOSD2 ARFGAP1 LONP2 WDR77 VAMP3 DNAJC1 CNPY2 EARS2 CLDND1 MLF1 LIFR CHST3 MAP10 PIP4P2 ATG4A TNFRSF10B KIF5B COMMD2 ACOT8 DHDDS SLC4A2 MRPL21 F2 TXLNG SEH1L TMEM45A PHF5A ITM2C PRICKLE3 ZDHHC20 NAP1L1 YBEY VBP1 COPS6 STXBP1 RAB21 C4A CYLD PPP2R5A REXO1 PUS3 RPS6 SBDS SLC10A3 SLC38A2 DNAJB14 SMURF2 LAP3 TGFBI GFOD2 ZDHHC2 WWP1 EEF2KMT HTRA2 VAMP4 HSCB OAT APP SEC13 SRY ERH SYNCRIP CAV2 FNDC3A GNL1 OSMR CMC4 IMPACT C1GALT1C1 OXNAD1 LANCL2 LPCAT2 PSMA3 DNAJC8 MME FKBP8 FANCM RELT SNX2 SLC37A2 QSOX1 PECR RSU1 SHMT2 LTBR KCTD21 MTR SLC25A24 ACP6 MARCHF5 ACYP2 PYM1 PNN PSMB3 PHKA1 SF3A2 RPS14 NBEA UBE2M DDHD2 PRNP SRSF5 POLR2F VDAC3 LSM4 ITPKA FBXW11 KAT2B HEBP1 MYOF FNDC1 PIP4P1 MRPS18C CDKN3 TMEM214 PCYT2 MOSMO F2RL1 KDM4A ITPRIPL2 SLC20A2 PFKP WDR44 PAICS ANKFY1 CEP350 CHST7 AGFG2 TPRG1L UPF3B OCLN BNIP3 DHX15 ATXN2 RIPK1 HMOX1 ILK SYPL1 PARK7 NHEJ1 UBR7 TTC9C PDPK1 PSMD8 SPPL2B SLC12A2 INO80C RND3 TK1 ATP5F1D PSMA2 APOA4 UGDH LGALS8 ZC3H7A IGF2R IMMT TSN APOL2 NOCT GSTM3 TGOLN2 GNAI2 IGFBP1 TFAP2A ATP6V0A4 HLA-B TIMP3 IFNGR1 PMEPA1 RARRES2 RPS8 EXOC6 PRAG1 MAP3K2 CD276 PSMA7 SSBP4 CKS1B TBC1D15 MAP1LC3B2 MAG NQO2 CDCP1 PITRM1 ANKIB1 PHLDA1 TAF6L NAA30 PIGK ZDHHC17 ARPC1A UBE2V1 SQSTM1 SDC3 CA12 MBP PKD2 SLC29A1 HAGH MMS19 SLC25A6 ADCY9 ZCCHC7 ALDH2 LARP1 TSPAN14 SLC7A1 TMOD2 TUBGCP3 VAPA ATP2A2 EMC10 TGFBR1 RPL18A CERS5 PNPLA2 GUCY1A2 HP1BP3 POLR2D ARL2BP MTX1 SHQ1 SNAP47 CLTA TSLIG2 CDV3 TMEM9 PPIG AK6 ATPAF1 TNFRSF21 SIK2 RPL35A RPL35 GFUS MRPL51 CEP72 APOC2 BDH1 SORT1 MEA1 MEGF9 KCTD3 PLPP3 TMEM209 DNM1 ACSL5 UBA3 CHSY1 TNFRSF1A TRIM26 CENPL CDC20 CCDC138 MAN1B1 SGCE RHEB DDX19B BTN2A1 KIF14 SEPTIN10 LRRC75A TBCB NDUFB2 FGB RPL10 AMDHD2 TMEM200B PI4K2B LUC7L SERINC1 TOM1 NXT1 RBX1 PON1 KIF21A CSF2RA POLA2 NUCB1 LIMS1 RPL15 MORC3 ST3GAL4 YIPF6 GAS6 NAP1L5 HLA-C CD81 TXNDC9 YWHAH GALNT6 NEK1 SNAP91 EDEM1 RPS21 TIMCC F10 EVI2A APOE VOPP1 REEP5 MYBL1 TFE3 RPL26 ABCF1 POLR1H MET PAF1 NSUN2 TYW5 ADAMTS1 ATP6AP2 CCDC90B RPS29

Column: elife-82669-supp6.xlsx-Global5-T_Gene
Caption: Encyclopedia of Genes and Genomes (Ogata et al., 1999; Figure 2A–D, Supplementary file 5, **Supplementary file 6**)  Heatmap for siCD81 and siCD44 global proteomics in clusters
Genes (878): RABGGTA PMPCA SENP8 NDC1 FAM8A1 DNAJA3 GIGYF1 PFKFB2 SMARCAD1 DGKD ZMYM6 CTPS2 AGTRAP GOT1 ARHGAP1 USP40 BST2 CCDC18 CHPF RPTOR BLTP3B TREX1 ZMIZ1 PLEKHA7 TMEM115 NAT1 PSME2 LRRN2 PAFAH2 CD2AP CCNL1 STX18 IST1 DECR2 AGRN CHPF2 IL1RN DOCK7 ITGB5 COX7A2L RAB12 NUS1 PLEKHA3 RHPN2 ITFG1 SLC46A1 ECH1 HEATR3 IFIT2 NHS ORC5 WIPI1 ITPK1 EIF2B3 SPR LTBP2 CGN FBXO4 PAPSS2 COA5 RC3H2 FJX1 TMEM245 PLEKHA5 EXTL2 HEXIM2 COPS7B RNF214 USP11 COPA INPP5A PRMT3 MSTO1 FZD7 DNMT3A MAPKAPK2 BOLA2 IFT27 PRMT7 GJA1 COMMD4 IMPDH2 EXOSC4 RNLS CLU GLT8D1 ZNF414 PI4KA TRIM21 DNAAF5 GGT1 COL18A1 RFC2 DDB1 GOLGA2 TPCN1 NUFIP2 STXBP3 CNN2 ANGPTL2 DENND5B CDK6 STAT1 DESI1 RNF167 MLF2 MPST VPS45 B4GALT3 GPX8 PDRG1 G6PC3 CYB5R3 GYS1 STAM2 B3GAT3 CASP8 RAB43 UBE2O ARHGAP45 LATS2 LGR4 PTPRS SRM GON4L FKBP7 MINDY2 CHST15 VPS35 ABLIM1 PTPRE NDST1 ST13 PSPC1 ANKRD46 MARK3 CPTP SKP1 ATP10A KIF16B ISYNA1 ITIH4 FAT4 FBLN1 PARD3 EIF2B2 RTEL1 TBK1 IGF2BP3 IGFBP4 RBM3 IFI30 ARHGEF17 FLOT2 MAP1B RTRAF RAB9A VARS2 MX1 RAB2B TRAPPC12 COPB1 FSTL1 FAM89A MTMR4 FAM3A IFIT3 LBR ATP5IF1 AP4B1 MAP1LC3A ATP6V0A2 ENAH PYCR3 SHTN1 DLGAP4 TPST1 TUSC2 DHX29 CTSF ARFIP2 RHOBTB3 BET1L PHB2 NADK SEZ6L2 VTN DAAM1 TRAFD1 HSPG2 LAMP5 ZNF512B PAK6 PLEKHA2 CHURC1 SLC39A6 ECD COPG2 LDLRAP1 ZNF93 CHCHD7 MLH1 COPS3 APH1B HYCC2 DNAAF10 TRAPPC4 PSMG4 LRRC3 TSC22D3 GART PEX1 NSDHL WWC2 PURA TNFRSF12A C1orf52 TESK1 SIRAL1 ELP4 EPB41L1 PANX1 ASAP3 COPG1 NAA20 TBC1D8 NOTCH2 TNRC6A PLXNB2 MBTPS2 FAM234A LIPT1 AP2B1 RAB1A ASAP1 LAMTOR4 PDXDC1 S100A3 NCKAP5L SCFD1 PPP4R1 ARCN1 UBL5 PSMC6 VSIR ZNF608 AACS SMARCD3 FLG MDP1 ZNF140 SDHB TXNRD2 NRBP1 SLC12A7 CSTF1 PLEKHS1 CRISPLD1 OAS3 GBP1 IL17RA GSTT2 ZFAND1 CNDP2 DPH6 MSTN MAIP1 LRWD1 RUFY2 GC CCDC186 CENATAC ADGRG6 MYL9 EPHB4 ENTR1 CDKN2AIP GSTCD HNRNPUL1 MIA3 TANC2 H2AC18 PPFIBP2 POMP DDR1 NEDD1 MILR1 ITGAV BCKDHB RAB37 ZDHHC7 PTGES3 RIMKLB RAD50 ANKRD1 RAD9A RNF19A WIPF2 VSTM2L SMYD4 UBE2L6 SAR1A RBM4 EXOSC7 TBC1D25 AFAP1L2 MRPS35 VIPR1 MAP4 NUDT16L1 EDIL3 TLN1 MXRA8 RAB11A P3H2 DPH7 RFC4 CCNT2 F3 MYL6 TSPAN8 ELOVL6 CCND3 LACTB RAB27B PPP2R5C CTDSP1 RAB30 PRKAR1B RINT1 KHNYN CCSER2 KRT18 DIAPH1 ARVCF ABCB7 CHSY3 TRIM22 AGTPBP1 AHSG VTA1 ZFYVE1 CAMK2D HEATR5A BCAT1 KIFBP BMP4 C1orf50 GPX4 PPA2 PRR3 ATP8B1 CNKSR3 KEAP1 F2R STK39 CST7 PACSIN2 NRP2 CPT2 DICER1 ENSA BMP1 CCNE2 PTEN DMBT1 CNP PTPRA MRRF CYC1 BSN LIMA1 GLOD4 SLC35A5 KCTD2 PALLD FUBP1 IDE NCOA5 PCTP APBB2 HLA-A PARP10 AKT1S1 PKN2 KIF4A IPO9 PHPT1 NMI TNIP1 GLCCI1 MAPK8IP3 FRYL SLC30A1 GOLPH3 UQCC6 FAM174A NXF1 ATP6V0D2 F5 DMAC2 TF SNX12 RIMOC1 SEL1L MTOR MERTK COL5A1 KYAT3 IFIT1 CARS2 GNAI3 SLC23A2 PDE12 ERBB2 FBN1 DTX3L SYMPK PRDX2 HTRA1 TRAPPC8 HABP2 IQCJ-SCHIP1 LEPROT SEC23A STK38L CTTNBP2NL WASHC5 LRP6 SCRN2 SLC36A4 KDM6A LIX1L TTC8 EML4 EXT2 INPPL1 BTN3A1 CDC37L1 ACSS1 TTPAL CDIP1 PARN FAM171A1 ANLN IRF9 PSMA1 ZCCHC3 FILIP1L GAPVD1 TRAPPC11 CRTC1 SLC12A4 TTC12 ECM1 TRIM14 DTYMK C6orf120 MAGED1 LAMC1 MTCL1 PHKB TNPO1 SON OAS2 LRP11 ANOS1 ARHGEF12 RPAP2 SNX4 POLRMT AFG1L NAGK SMARCC1 LMAN1 POMGNT1 LGALS9 SMAD7 ATAT1 MYO1B PARP14 PRKACB CDH11 BROX UBA6 GOSR1 PPME1 HNMT A1BG TMEM165 ANKLE2 CUL4B NSFL1C CSE1L SNCG DYNLRB1 FAM20C PARP9 THBS1 TWSG1 KCTD7 ATL1 TKFC EPHA4 ARID5B PRKRIP1 FASTK SLC3A2 ANKMY2 ADGRL2 TMEM184B PLXDC2 SLAMF7 CYP1B1 GOLM2 GALNT2 EBAG9 COL12A1 ZFP36 ARFGAP3 PDGFRB PANK4 ADAM19 LRIG3 SLC2A1 PHLDB1 ISG15 EPS8L2 APPL2 ABHD17C TAB2 SPTY2D1 EXOC5 CUTA TMEM54 SERPINB1 HMGB3 ABCA1 AKAP17A VPS37A BMP2K ESD SPIRE1 CARNMT1 CD46 CXADR PEX6 CPSF1 HMGA2 TNFAIP1 PLAA SRR USP47 PLG NHLRC3 ZDHHC12 TGM2 PLSCR1 GOLGA3 TMF1 PTPRU PLXNA1 NUP93 MAP2K4 RARS1 KPNA2 GOLIM4 BMPR1A HAT1 GRK5 CLASP2 GNE PXMP4 UNC119 IFRD2 GFPT1 UBA1 CPSF2 ACVR2A JPT1 LFNG JMJD6 BRSK1 PF4 COMMD1 CCN1 AP1S3 MOCS2 SMPD1 MFGE8 TRIP11 ETFA NPEPPS PRSS23 RAB4A PSME1 SCYL1 FAM234B VANGL1 TPBG MYL12B UMPS ERLEC1 EMP3 MARCKS AMBP RUFY1 PSMB9 MTUS1 GEMIN5 PTPRM SLC39A10 KNG1 PDK2 WNT5B NRBF2 RGP1 FNBP1 ATP6V1G1 CDR2L SEC23B BMPR2 IREB2 TSPAN31 B4GALT1 ZNF703 CPD LAMB2 SLC4A7 FST AP1G1 DHX30 APOL3 SHROOM3 ATP10D SCAMP2 GPC1 REEP3 SHCBP1 BUB1 C19orf47 IPO7 ACP2 OXSM EIF2AK3 DMXL1 RHOD ABHD13 DCTN3 XPO6 GRAMD1B SNX6 ANKRD13C CTF1 GCNT1 TRAPPC1 WDR45 FRAS1 CUL9 FKBP3 MICOS10 ITGB8 SLC38A12 IL6ST RAB11B GPSM1 AHCY DENND10 SERPINB6 DYSF HTATSF1 RPP21 RHOB MYO1E KIF3B RAB24 SLC25A29 PDLIM1 AMOTL2 FAAP100 KLC2 MRPL35 LRP2 AUH LYSET PUDP PPP1R3D MTX2 ADAMTS15 TBC1D4 SERPINB9 NUTF2 NUDT15 TANK ATRN EIF4G3 SACM1L CFH TBCD PPP2R3B SBF1 GATC CRTAP XXYLT1 TPMT ACY1 RALA LRRC40 NAPG SEC24D SNX7 RNF114 SRBD1 AP2M1 SOD1 PTH1R UACA ATG2B VAMP2 KIAA1549 LIMCH1 HMBS BAK1 TMEM263 TFG PGRMC2 CAT ITPA MLYCD FASTKD5 PDGFC DKK1 F9 MRS2 PPP1R12A FKBP4 GPRC5A ENTPD4 YTHDC2 USO1 SLC25A22 STRN3 ULK1 TNPO2 SYT2 DENND6A MGRN1 MAPRE1 TNFSF9 HLCS GNAI1 GBP4 RUFY3 GALNT5 DVL2 ATP13A3 EFEMP1 SNX27 SPG11 SPDL1 ALDH3B1 RNF11 G3BP2 MAML3 ABHD12 IFITM2 PTPN1 GLUL COPB2 ABCC1 XPOT PHC3 DAPK3 SH3BP1 BOLA3 LATS1 AGAP3 TMEM59 MAGED2 URI1 AREG STARD3NL TGFBR3 KRT7 COIL PXK YOD1 TNPO3 INSR MYH9 TBC1D17 GOLM1 MICB TNS3 NAA25 CDC34 PPCS ROR1 TMEM248 BMAL1 ABHD4 HSPA4 LMBRD2 PIP4K2A KNTC1 IFNAR1 HECTD3 MPI APOH DPP9 RIC8A PPCDC ECHS1 FXR1 C1GALT1 CMKLR2 FBXL18 DOCK5 PRRC1 TYK2 ARFGAP2 MARCHF7 PRAF2 FAM133A FBXL8 SCAMP3 GALNT3 SPATA2 CBFB RBBP6 NECTIN2 NRP1 LRP5 BRAT1 NDUFAF4 SLC29A3 ALDH1B1 ARHGAP32 GMIP ATRAID RNF149 SLC38A4 G6PD THBD GSTM4 UBE2B NXN LOXL4 PPP4R3C SEC31A NID1 CHML TRAPPC3 COG1 LIPT2 DCAF16 TACSTD2 GTF3C4 CBX5 FERMT2 FHL2 DTX2 CD55 ALG9 COMTD1 PPM1H BRD9 MAP4K3 PKP4 GOLGA1 CEMIP ATP7A CDR2 ACADM SLC30A5 HDAC6 SPICE1 TRAPPC5

Column: elife-82669-supp6.xlsx-Global6-T_Gene
Caption: Encyclopedia of Genes and Genomes (Ogata et al., 1999; Figure 2A–D, Supplementary file 5, **Supplementary file 6**)  Heatmap for siCD81 and siCD44 global proteomics in clusters
Genes (439): BSDC1 MATN2 AP2A1 DXO ATP6V1E1 RALBP1 STAT3 RASSF4 SDSL RCN3 SSH1 TTI1 CNNM2 SCRIB BANK1 F8A1 CPA4 MIA2 CANT1 SLC7A5 ERCC6 RBMXL1 ARHGEF10 FOLR1 DNAAF2 MOV10 AP1S1 CUL7 PSMB10 TLR4 NMRAL1 NIT1 VPS26B EPB41L5 STAT2 FN3K B4GALT7 DNAAF9 HEG1 WASF3 IL6 TPM1 USP5 TPST2 ACOT13 ZSCAN31 MB FDX1 GIT1 PRR5L B4GAT1 SLC25A1 PREPL CSTF2T EIF2D RBBP9 ARMC8 C4orf33 POC5 SUV39H2 CDKN1B AAMP AVL9 ZNFX1 TP53I3 CIBAR2 FKBPL ZWILCH CSTF3 SACK1H GBP2 SPECC1 UBFD1 GRK6 ALDOC VPS33A GANC GLYR1 AGPAT3 BTN3A3 STOML1 TUBB2A NBN REEP6 COPZ1 SNAP23 DCAF8L2 SRD5A3 GPX7 PLD3 LAMTOR2 SNAPC2 SORBS2 AASDH MIER3 NIT2 OVCA2 TCP11L2 TES AP1M1 C6orf132 GRAMD2B METTL3 SEC24A ABCD1 TBC1D13 LTA4H UBA7 MALT1 ANAPC5 XPO4 BLOC1S4 POTEE NT5C2 TCAF1 CYB5A DUSP23 TECPR2 ZNF195 CCDC51 FAM3C NMD3 LGALSL PTK2 HECTD4 ZZEF1 NEDD9 NNMT ABRAXAS2 VIPAS39 NISCH SEC24C ALDH5A1 NDUFAF8 ATM TBC1D2B RNF175 BAD TBCCD1 IGF1R PDE10A TUBA4A NKIRAS1 DOP1A SETDB1 CAB39L ADA DCAF8 ETFB TANGO6 FPGT PEX12 BICC1 ATP6V1H ZDHHC4 PPP2R2A H6PD VPS54 NR4A1 DCLRE1A APLF TPM2 SH3BP4 CCDC117 MISP DCP1A DHRS11 UBQLN4 MRPL10 VPS26A RABEPK RRN3 RMDN1 GGA3 ORC3 RRAS FGD1 MTMR3 TBL1X NUP160 EEF1AKMT4 CAPN7 CCDC32 ZNF655 FKBP15 NOP9 ITGB3 CASK METTL13 ATP8B4 KMT2C LYPLA2 VPS33B ATXN10 THTPA OXSR1 CRK B9D1 OTUD1 PGLS HFE SYNPO ACTBL2 NBEAL1 DCAF7 KLF3 TEX10 MAP4K2 TUFT1 NUAK1 PLSCR4 NUP133 ACTMAP ACO2 AGR2 AP5B1 LGALS3 LRSAM1 CEP170B CRIP2 KRIT1 LRCH3 PLEKHA1 PAN2 NLRP2 THOP1 SLC6A9 BTRC UXT CPNE3 RAB34 DOT1L CPSF3 NME3 PLEKHA8 PKP2 FBXW9 AP5M1 ARHGAP42 PNKD CLIC3 SPAG1 PEX2 CASP1 NCBP1 RAD1 YIPF5 KRT80 ALG12 RNF25 NOL4L TTC1 DNAL1 BPHL AVEN ANKRD49 ERLIN2 C18orf32 PRR14 BAIAP2L1 PMS2 ALDH4A1 KDM5B PELP1 PHF23 LIMD2 SEC23IP RAB5B AGPAT1 HIP1R POLD4 ICE2 PARD6B DYNC1LI2 DISP2 SELENOW PMM2 SUPT4H1 DNASE1L1 GAN HINT2 ARF1 TSPAN13 COMMD8 EFCAB14 PRDX6 HSDL1 MDC1 ACAD11 LETM1 UBLCP1 LCOR LRRC41 GBF1 COX15 MOSPD2 DCBLD1 GLRX5 EXOSC2 BBS2 LSR GALC INTS7 LOC102724023 COPS8 OXA1L TRAF4 PRIMPOL HTT POMT2 DVL3 HID1 TRIP13 SRGAP2 RALGAPA1 ALDH9A1 CAD COG5 FOXRED1 RABGAP1 TYSND1 SMG8 SHPK CREB3L1 EDC3 CIAO1 GCC2 KRT17 GOLGA5 ZC3HAV1L EGFL7 APOO MAPK8IP1 PHLPP2 CAND1 ISCA1 NUB1 KLC4 GMPPA PYROXD2 PPP1R7 GAS2L1 SLC25A20 PSRC1 PYCR1 KIAA0319L EIF4A2 ABHD14B QPCTL RERE STRIP1 NBEAL2 MOGS GATA6 BBS9 IRGQ FUCA1 DCAF12 GGPS1 CPOX DPM1 AMPD2 URGCP GRAMD1A PITPNM2 DENND1A NXT2 MCRIP2 LMCD1 TENT5A LRRC1 DPYD MARK2 RAD51C RBKS BIRC6 TBC1D5 FHOD3 APPBP2 LTN1 BLVRA RCN1 CHD1L SUPT5H TMBIM6 GALK1 ACOT4 SARDH PACSIN3 PDCD6 SCP2 PATJ FBXO7 PGGT1B EDC4 NECAP1 SPINT1 CIAO2B PGM1 ATP5MK TMEM179B GAB1 PTPN3 TNS4 STK38 SERPINE1 DCUN1D1 NR2F6 IRF3 SESTD1 APRT ACTR3B QDPR CPE PRKD2 DPM3 TELO2 RAB11FIP1 ABHD10 SSU72 AKT3 ZFYVE26 CCNT1 MAP2K6 AIFM1 RPS6KB1 SUSD2 TSTD1 DSP EVI5 PMPCB CAPN15 MMAB MPRIP PRCC WDR18 RTL8C PNPLA6 TTLL12

Column: elife-82669-supp4.xlsx-ClusterVsAdherent_Global-Gene
Caption: but drastic phosphoproteomic alterations (over 1300 phosphopeptides with >twofold changes) (Figure 2—figure supplement 2A, **Supplementary file 4**)  Global and phosphoproteomics data in cluster versus adherent cells
Genes (47): COL2A1 SKI NR4A1 ADM ATF3 BMP4 FOSB CDCA4 ACTR10 APOH ALB HIF1A DUSP5 RAP1GAP2 MMP24OS JUN BHLHE40 FBLN1 ZNF740 FAU PTN RARRES2 MMP1 IER5 FGB APOC2 F13A1 KNG1 CDKN1A RRM2 ODC1 IGFBP3 IGF1 HBA1 FGG F10 COL1A1 TGFBI FN1 NOG NEDD9 NR1D1 CDKN1C LETM2 CSN2 TSC22D3 ANKRD1

Column: elife-82669-supp4.xlsx-ClusterVsAdherent_phosp-Mapped_Genes
Genes (106): ANKHD1 TNIK IGF2BP2 WDFY4 USF1 NUMBL BAHCC1 NKRF RPS6KA1 DNAJC13 PIN1 RBMXL1 RGPD3 SRRM4 FOS KATNB1 ATP2B2 VRK3 HNRNPA1L2 SETD1B POU2F3 STMN2 CTNNA2 DDX3Y SON BRSK2 ANTXR2 POM121C MTCL2 S100B YAF2 CLIP2 KALRN RAB8B TNS1 MBNL2 PPP3CB CLEC4G CACHD1 EPB41L3 ADGRA3 FDFT1 BOD1L1 DRC2 AGAP2 CEP170B USP31 DYRK4 MUCL3 NCOA1 FXR1 LLGL1 CUL9 PPP1R2B FLNB CCDC89 TGFBI PRSS23 NDUFAF4 MORC3 GRP DVL1 VAMP2 INTS1 EIF3CL FRMD7 BTF3L4 MAST1 SLC46A2 ACTN3 PLXNA3 SRSF4 SNRNP27 UTRN ECHDC1 SLC4A10 RBM5 SAFB2 SEMA5A ZC2HC1A KSR2 OTUD7A NLRP11 WASHC2C RNF2 USP6 CDK13 MAP2K2 RNF38 MAST4 PKIB RASSF2 ITPK1 SNAI2 TRA2B IQCE RPLP1 OSMR PKDREJ H2AZ2 TOGARAM1 CNN3 ZNF653 MARF1 EIF4G3 CREB3L1

Column: elife-82669-supp2.xlsx-siCD81_down_annotation-Input_ID; elife-82669-supp2.xlsx-siCD81_down_annotation-Gene_Symbol
Caption: Down or up-regulated genes without cutoffs
Genes (96): PITX1 HJURP LPAR1 MTHFD1 EPHX1 KCTD12 GPC1 IGFBP1 IFITM10 SOX13 FTH1 LRRFIP1 ANO8 PSAT1 ALDH3A2 SOX9 CCNA1 SCG2 KDM4A CD81 LRRK2 TROAP SGCB ANLN ZNF580 CCDC85B CDC34 KLF12 TNRC18 SDC1 MORC4 PTPRS PAICS PSD3 PEG10 DUT LNPEP FOXQ1 GLE1 EDEM1 KIF18B ATP1A1 ME1 P4HTM EPRS1 PHLDA2 MYADM NT5DC3 IRF2BPL GDI1 SOX4 PPDPF IER5L TBXAS1 PRR12 ZBTB41 H2AX ANO1 MAL2 ETV1 H2BC12 PLXNA3 ACTN4 LRP8 PLXNB3 RIPK4 ADIRF G6PD DAB2IP SPRY1 LAMA3 FGFRL1 EMP1 PHLDA1 KLF2 TGFA DUSP4 TGFBR3 SCN5A IGFBP3 MFSD6 CAVIN3 LONP2 UGDH GPD2 MBNL2 HEXIM1 ADGRG1 OLFML2A UBE2R2 PRDM8 MYO18A TCN1 CBX4 SLC44A1 PRNP

Column: elife-82669-supp2.xlsx-siCD81_up_annotation-Input_ID; elife-82669-supp2.xlsx-siCD81_up_annotation-Gene_Symbol; elife-82669-supp2.xlsx-siCD81_up_Enrichment-Input_ID; elife-82669-supp2.xlsx-siCD81_up_Enrichment-Gene_Symbol
Caption: Down or up-regulated genes without cutoffs
Genes (113): KLF11 SACS CPT1A PPIL1 PPIF WEE1 TGFBR2 HIPK3 ARID3A SLC46A3 PLIN2 MB21D2 ROBO4 CELF1 ZBTB47 PMAIP1 MEST PLEKHO2 PANX1 PROSER2 NLK PLAG1 PPT2 TMEM170A SCML2 SLC38A9 PGM2L1 LACTB LSM11 KLF3 COL1A1 HYCC2 SYS1 SLC28A3 MED28 LEPROT RCAN1 CHD7 CDK6 KLHL15 FERMT2 FNIP2 SNX4 DCP2 HMGA2 COL4A1 CHST4 TDG RFTN1 RASA2 TMEM167A MAP3K1 MFAP3 MICB BRWD3 GAN ASB13 AVL9 ALS2CL BLCAP HSPB8 FAM135A MARCHF3 MARCHF4 RUFY3 BRWD1 ZBTB34 AOX1 TAF11 ISCA1 SEMA7A AMMECR1 TSPAN2 YOD1 ALPK2 ADAMTS2 KLHDC3 DPH3 BAK1 MAPK8 ETS1 CHRNB1 TFAM FJX1 DNAJB9 RGS10 CCDC117 BTBD10 PGM2 FUT4 ABT1 PRTG UBN2 HIC2 BTRC ARMCX1 RMND5A ZBTB37 CD2AP PAQR3 PLA2G15 GMFB ENTPD7 PNP ZNF678 DCBLD1 ACVR2B NEDD4 HSD17B10 GTF2E1 SNX12 ANKRD46 DAAM1
